Paper: PMC11873283
Source: Rummagene, which extracts columns of genes from supplementary tables. Genes are given as human symbols even where the study used another organism, and not in the table's order.

Column: 41467_2025_57330_MOESM1_ESM.pdf-13-Unnamed_0
Genes (24): DEGS1, ACER2, CERS4, CERS5, CERT1, CERS2, SPHK2, CERS1, ASAH1, DEGS2, CERK, SGPL1, GBA2, SPHK1, ASAH2, CERS3, CERKL, ACER1, CERS6, SGPP2, GBA1, GLA, SGPP1, GALC

Column: 41467_2025_57330_MOESM1_ESM.pdf-14-B4GALT6
Genes (10): SGMS1, SMPD3, SMPD4, NAAA, SAMD8, SMPD1, SGMS2, ENPP7, SMPD2, UGCG

Column: 41467_2025_57330_MOESM4_ESM.xlsx-Fig_1a-1c_1e_and_1f-Fig_1a
Genes (43): CERS2, S1PR4, ASAH1, SGPP2, SGMS2, CERK, S1PR5, SAMD8, ACER1, GLA, SPHK2, CERS3, CERKL, ENPP7, SGPL1, SMPD2, GBA1, CERS5, S1PR1, SMPD1, ACER3, GALC, NAAA, CERS6, GBA2, CRP, SMPD3, SGMS1, CERS4, SMPD4, SPHK1, CERS1, CERT1, ACER2, UGCG, GPT, S1PR2, DEGS2, B4GALT6, DEGS1, SGPP1, S1PR3, ASAH2

Column: 41467_2025_57330_MOESM4_ESM.xlsx-Fig_7i_and_7j-Fig_7i
Genes (39): ASAH2, CERT1, SPTLC2, B4GALT6, GALC, SPTLC3, NAAA, SPHK1, CERK, SGMS1, CERS1, GBA2, ENPP7, ASAH1, SAMD8, DEGS1, CERS4, SMPD3, ACER2, SGPL1, CERS5, SMPD1, CERS6, SPTLC1, CERKL, DEGS2, SGPP1, ACER1, SPHK2, GLA, ACER3, SGMS2, SGPP2, CERS3, SMPD4, UGCG, SMPD2, CERS2, GBA1

Column: 41467_2025_57330_MOESM4_ESM.xlsx-Fig_S10a-S10e-Fig_S10a
Genes (35): ACER1, CERS6, SMPD1, B4GALT6, SMPD3, SAMD8, CERS4, SGPP1, GBA1, GALC, SGMS2, ASAH2, SMPD4, CERS5, DEGS2, SPHK2, SMPD2, CERT1, CERS3, NAAA, DEGS1, SPHK1, CERS2, CERK, SGPP2, ASAH1, CERS1, SGMS1, GBA2, ACER3, UGCG, SGPL1, ACER2, GLA, ENPP7
